Gene lists read by software from the paper's tables and supplementary files (Rummagene). Names were converted to human gene symbols, whatever the organism studied; row order is not kept.

Genes (11): IL15, TNFRSF9, VEGFA, CA9, PGF, PDCD1LG2, NCR1, CCL13, CD27, CCL2, CD83
Column: fimmu-12-650465.nxml--Sample
Caption: as demonstrated by changes in IL-15, CD27, TNFRS9, PGF, CAIX, MCP-1, and MCP-4 ( **Table 2**)  The difference in serum immunological profile between patients with pre-existing CKD during duration of the COVID-19 infectionIL-15CKD [X ± SD]CD27CAIXMCP-1MCP-4TNFRSF9PGFCD83KRLD1VEGFANCR1IL-12PD-L2

Genes (79): ANGPT2, CCL2, CD70, GZMH, CA9, HMOX1, FASLG, ARG1, CCL13, GZMA, CCL8, PDCD1, IL6, CD244, IL15, CD83, NCR1, CCL20, MMP12, ANGPT1, ICOSLG, CX3CL1, CXCL10, TNFRSF9, CRTAM, IL2, TNFSF12, CD5, NOS3, ADA, CD28, EGF, CCL4, IL12RB1, TNFRSF4, CXCL1, LAG3, IL13, PDCD1LG2, CXCL13, ADGRG1, CCL3, IL10, CD274, CXCL9, CXCL11, DCN, TNFSF14, TNF, CXCL12, TNFSF10, CCL23, IFNG, IL5, PTN, IL7, LAMP3, PGF, CD40LG, IL33, TEK, HGF, KIR3DL1, TNFRSF21, KLRD1, CD27, IL4, GZMB, CCL17, CD4, CCL19, MMP7, TNFRSF12A, VEGFA, CCL7, CD8A, IL18, CXCL5, FGF2
Column: DataSheet_2.xlsx-Suppl_3-Marker
Caption: strong negative correlations with the illness severity index at admission ( Figure 6A and **Supplemental Pivot Table 1**)  Pivot table of correlations between biomarkers and clinical indicators  Click here for additional data file

Paper: PMC8226183
